Paper: PMC10151715
Source: Rummagene, which extracts columns of genes from supplementary tables. Genes are given as human symbols even where the study used another organism, and not in the table's order.

Column: fphar-14-1134408.nxml--Gene
Caption: the lowest binding energy to ligand molecules (-17.405 kJ/mol) and the strongest binding capacity (**Table 2**)  Molecular docking results of Sanchi with hub genesAKT1TNFIL6IL1BTP53VEGFACASP3PTGS2MMP9HIF1A
Genes (10): AKT1, CASP3, HIF1A, IL1B, IL6, MMP9, PTGS2, TNF, TP53, VEGFA
